Gene lists read by software from the paper's tables and supplementary files (Rummagene). Names were converted to human gene symbols, whatever the organism studied; row order is not kept.

Genes (26): DHRS7C, ZXDA, LOC102724428, ROCK1, OR11H1, RIMBP3C, SPATA19, OR11H12, SPART, PARD6G, TMEM132D, CNOT6, PMAIP1, SPIN4, LMTK3, MTIF3, ZNF716, RGS14, RAB11FIP2, ADGRB1, FRG2B, PDXK, URI1, ATP10B, LINC02210-CRHR1, OR51V1
Column: 13293_2025_712_MOESM2_ESM.xlsx-3_DiscNewBlood_SexComb_DMRs-ENSEMBL

Genes (108): SLC1A7, PCDH11X, CENPVL3, ESRRG, CSGALNACT1, TCEAL2, SLC51A, CNTNAP2, CHSY3, TAL1, SPATA19, POM121L2, DLG3, ZNF527, LASP1, CCDC93, SGCA, GALNT2, RDX, SLC9A8, NRG2, DIPK1C, ANKRD33B, ARHGAP25, TNNI3, MAP2, LRIF1, SEMA4D, GLI3, AGMO, IGF2BP3, TAS1R2, BEX5, OPCML, EPHB3, MICALL2, OLFM1, STARD8, RRBP1, KIRREL3, ADAMTS2, KRABD4, CRYBG3, SLC35A1, BCOR, GALNT9, HOXB1, C16orf54, LRRTM4, PDZD4, MYL3, CASZ1, SUMF1, POU4F2, ADARB1, CDX1, FOXQ1, NR0B1, ZNF596, DYNC2H1, MEAK7, RREB1, PRRX2, ELF4, EXD3, FCGBP, SCML2, PRDM16, TBX18, BMP7, CHRM1, CNGB1, ZNF77, MANBA, ZNF281, TUBB8B, COTL1, TCF7, GDF1, SEM1, MYT1L, MED12L, ARX, NPTX1, PRPS1, IGLL1, C8orf44-SGK3, TEKT4, KCTD1, ASPDH, MESP1, FAM53A, PTPRN2, AQP7B, ZNF462, NARS2, SDK1, WNT5B, NTRK1, CCDC187, PTTG1IP, KIF16B, LANCL3, ADARB2, SLC4A10, ALPI, SAMD9, UNC5C
Column: 13293_2025_712_MOESM2_ESM.xlsx-4_DiscNewBlood_Female_DMRs-ENSEMBL

Genes (109): ZNF462, NR0B1, ESRRG, TNNI3, CHSY3, TEKT4, LASP1, OLFM1, ASPDH, EPHB3, SLC1A7, ADAMTS2, SDK1, CNGB1, SEMA4D, KIF16B, BEX5, POM121L2, SEM1, NPTX1, DIPK1C, ZNF77, DYNC2H1, IGF2BP3, CHRM1, DLG3, RRBP1, HOXB1, SUMF1, LANCL3, PRPS1, ADARB1, C16orf54, LRIF1, MANBA, ANKRD33B, POU4F2, LOC105373146, UNC5C, PMS2, ARHGAP25, BCOR, CENPVL3, SGCA, ARX, PDZD4, GLI3, MAP2, CSGALNACT1, TAS1R2, ZNF596, MED12L, TCF7, C8orf44-SGK3, CCDC93, CRYBG3, FCGBP, CASZ1, RDX, MYL3, ZNF281, CNTNAP2, TCEAL2, NTRK1, COTL1, BMP7, RREB1, TUBB8B, KCTD1, NRG2, STARD8, FAM53A, GDF1, MESP1, OPCML, NARS2, SLC4A10, LRRTM4, SPATA19, IGLL1, PRRX2, PTTG1IP, MYT1L, PTPRN2, TBX18, GALNT2, PRDM16, WNT5B, SLC9A8, ZNF527, KRABD4, SAMD9, CDX1, SLC35A1, AGMO, PCDH11X, ADARB2, SLC51A, ALPI, TAL1, MICALL2, EXD3, KIRREL3, ELF4, CCDC187, GALNT9, FOXQ1, SCML2, MEAK7
Column: 13293_2025_712_MOESM2_ESM.xlsx-4_DiscNewBlood_Female_DMRs-geneSymbol

Genes (32): TMEM132D, OR11H12, LOC102724428, ATP10B, POTEB3, RGS14, CNOT6, ROCK1, PRKG1, NTAN1, PMAIP1, DEUP1, SPATA19, LINC02210-CRHR1, ZNF716, NAIP, POTEA, ZXDA, DHRS7C, GTF2IRD2, PARD6G, AMY1B, KRT81, GAGE12F, DACH2, CEP20, OR11H1, PDXK, URI1, PROS1, SEM1, ADGRB1
Column: 13293_2025_712_MOESM2_ESM.xlsx-5_DiscNewBlood_Male_DMRs-ENSEMBL

Genes (44): CCNQ, RFPL4B, LEF1, BCL11B, RIMBP2, CTIF, CDC42BPB, HFM1, KCNJ18, RAB24, CD1D, RGS12, PRAF2, PCSK5, GSTM5, COL23A1, SV2C, RFPL2, ACTN4, TNFRSF19, RIPPLY3, LHX6, DPY19L1, LDLRAD2, ERCC6, SPTBN2, ADGRA2, MYO1F, SPNS3, OR4C46, MKRN3, TEAD4, CFAP251, POMT1, CPT1C, KLHL13, TACC1, PTPRQ, HTRA1, GK, HHIPL1, TFRC, CARMIL2, CFAP126
Column: 13293_2025_712_MOESM2_ESM.xlsx-6_RepNewBlood_SexComb_DMRs-ENSEMBL; 13293_2025_712_MOESM2_ESM.xlsx-6_RepNewBlood_SexComb_DMRs-geneSymbol

Genes (109): GRID2, TMEM121, GRM4, RAB24, CPT1C, DNAJB13, HTRA1, PWWP3B, PRAF2, PLXNA4, CD160, CHLSN, BCL11B, HHIPL1, POMT1, LDLRAD2, CDC42BPB, RCSD1, TACC1, RIMBP2, SPACA6, ANP32A, LHX6, SRGAP1, PRR16, NAALADL2, NPAS3, PRR5-ARHGAP8, CD28, IL2RA, TRIM49, ZBTB40, RAB31, FRMD4B, RASA3, KLHL13, PRSS16, MEAK7, LRP8, PDGFD, CFAP126, ZWINT, MTA3, FAHD2A, RFPL2, RGS12, CRBN, ERCC6, CFAP251, CACNA2D4, PDE4D, SPTBN2, POLE, DGKD, TSPAN3, CSMD1, PTPRQ, TP53TG3, ACTN4, KCNJ18, MAP3K8, PLCG2, GSE1, RFPL4B, IL1RAPL2, CCNQ, ZNF41, HFM1, KLHDC4, URB2, SLC44A5, SPNS3, PCSK5, ATP8B3, POTEB3, COL23A1, VWA1, ACSS1, WWOX, MKRN3, POM121L2, UBR2, COLEC11, PIK3C2G, ZNF716, CARMIL2, IRS2, GSTM5, CCKBR, RERE, CD1D, SDK2, BIN3, CNTNAP2, GPN3, MYO1F, BTNL9, CHSY1, ALG10, LBH, ENTREP2, TNFRSF19, AKAP12, ALG10B, RARRES1, TEAD4, ARAP1, RIPPLY3, ADGRA2
Column: 13293_2025_712_MOESM2_ESM.xlsx-8_RepNewBlood_Male_DMRs-ENSEMBL; 13293_2025_712_MOESM2_ESM.xlsx-8_RepNewBlood_Male_DMRs-geneSymbol

Genes (52): CNTNAP2, OPCML, ZNF716, TAS1R2, MANBA, CSGALNACT1, LRRTM4, PTPRN2, ANKRD33B, ADAMTS2, HOXB1, WNT5B, ESRRG, RRBP1, AGMO, PRDM16, KIRREL3, SEMA4D, PRPS1, EXD3, STARD8, LANCL3, KIF16B, BMP7, SEM1, ELF4, MYT1L, DYNC2H1, SDK1, IGLL1, SLC9A8, BCOR, MICALL2, POTEB3, ARX, NTRK1, TBX18, GLI3, ADARB2, FCGBP, SLC4A10, ADARB1, MAP2, CHRM1, GALNT2, NPTX1, CENPVL3, DLG3, PCDH11X, SLC1A7, CASZ1, LASP1
Column: 13293_2025_712_MOESM2_ESM.xlsx-10_NewBloodReplicatedLoci-Unnamed_3

Genes (103): CPXM1, CYP2E1, TUBA3E, UBE2G2, ZSWIM9, FRG2B, GALR3, RYR1, A1BG, CYP1B1, EIF5, KREMEN2, ADRA2A, IFNL4, CRYL1, NUCLEOLIN, ZNF696, SOD3, SAMD9, NKX6-1, PDE10A, STK10, TRIM64B, TCF20, SOX10, PRSS16, OOEP, DBX1, PRR23C, RLF, SGCA, BMP7, POM121L2, TEX261, RGPD2, TRABD2B, USP35, GCK, PRR23A, PRDM1, C10orf53, PFN3, TRIM7, PIP4K2A, HLX, KAT6B, BARHL2, CNTNAP1, LTBP4, UNCX, MYO18B, MESP1, CRISP2, PXDNL, PRSS36, CHRD, ZPBP2, RIPPLY3, PDE4DIP, OSBPL2, APOA5, CES1, RNF168, MLNR, ERICH1, ZNF541, SLC35D3, CDH22, TEAD3, HOXC4, FAM53A, REM1, SLC4A10, ISM1, SLC25A48, TLX2, SLC16A12, CPN1, CEP170B, CCDC158, ZNF837, TMEM232, TMEM18, GPR78, DCHS2, PPFIA3, RBM24, CCDC177, SHB, SHISA8, MOS, GLI4, SYT5, PTPRN2, EBF4, PPP1R3G, VPREB1, CCNP, COA6, ST8SIA2, SP6, TSSK6, C10orf67
Column: 13293_2025_712_MOESM2_ESM.xlsx-11_NewbornBlood_TDfemaleTDmale-ENSEMBL

Genes (105): KAT6B, MTCL3, NUCLEOLIN, CEP170B, NKX6-1, ZNF696, GCK, PPP1R3G, ISM1, CPN1, PPFIA3, CYP1B1, HLX, TMEM18, EBF4, GPHRB, STK10, DBX1, PDE10A, GLI4, SLC35D3, SOX10, ST8SIA2, MYO18B, RYR1, BARHL2, SYT5, ZSWIM9, COA6, KREMEN2, CPXM1, TUBA3E, CYP2E1, PRSS36, RNF168, FAM53A, ZPBP2, TRIM7, RGPD2, TMEM232, MOS, CHRD, TEAD3, MLNR, TRIM64B, TCF20, SAMD9, REM1, UNCX, PXDNL, TRABD2B, MESP1, CNTNAP1, PRR23A, TSSK6, GALR3, BMP7, PTPRN2, PFN3, CCDC158, FRG2B, SLC16A12, CRISP2, PIP4K2A, OOEP, GPR78, PDE4DIP, SHB, SHISA8, UBE2G2, EIF5, RLF, CCNP, SLC25A48, LTBP4, PRSS16, CRYL1, CCDC177, CES1, C10orf67, ZNF837, RIPPLY3, ADRA2A, DCHS2, APOA5, ERICH1, TLX2, RBM24, SLC4A10, C10orf53, SGCA, ZNF541, SOD3, SP6, CDH22, POM121L2, PRR23C, OSBPL2, IFNL4, TEX261, A1BG, HOXC4, VPREB1, PRDM1, USP35
Column: 13293_2025_712_MOESM2_ESM.xlsx-11_NewbornBlood_TDfemaleTDmale-geneSymbol

Genes (378): SLC39A4, PRRX2, PLAT, RASGRF2, SHANK1, SPESP1, ASPNAT, BTNL9, PRSS36, CREBZF, POTEB2, LHX9, LMX1B, CLCN3, SOD3, ZSWIM9, CFAP126, CCDC57, MIS18BP1, ZDBF2, ADAR, SPDYE3, EFNA1, GALNT9, SAMD11, DND1, TIFAB, CDK11A, NFATC2, SLC36A3, SLC9C1, ISM1, JAG2, SMAD3, RIPPLY3, C8orf33, GGT7, TAS1R2, PDGFA, BRF1, RETN, TEX261, ATOH8, DPEP1, OPCML, WNT10A, LRRTM4, BNIP3, FMN1, ADAMTS2, NLGN2, OR1F1, OR2C3, LARGE2, GLRX3, DAGLB, OLIG2, NKX6-1, ALOX12B, EEF1A1, CACNG2, HLX, ZCCHC2, CPXM2, RFX2, ZNRF4, C2orf81, TRPM2, DDX10, CD40, PRDM1, SLFN5, FGF12, ITK, RPLP1, OLFM1, CYP1A1, GLI4, MANBA, ALLC, SLC6A18, CLN6, DAB2IP, ROCK1, ST18, PGBD5, FAM53A, ANKRD9, SPSB1, VSTM2L, VAV3, FGFR2, CAMK2N1, NRXN2, AHRR, SP4, NUP58, IRX1, POTEA, PIP4K2A, ZPBP2, ALG10, ZNF727, TFEB, TUBA3E, HAPLN4, ANKRD33B, TEX29, A1BG, CCDC152, HUNK, REM1, LRAT, TWIST1, C1GALT1C1L, ZBTB38, ARHGEF28, TMEM255B, PNMA8B, ATP6V0A1, FOXQ1, CNTNAP2, UTP11, UXS1, C4orf50, RGPD2, FAM163A, ST8SIA2, CIDEA, CXCL12, AGPS, PCDHB10, CDX1, GPX6, OBP2B, MPV17L, PLAC8, ABCA7, DIS3L2, H3C6, CPXM1, ABCC1, H1-0, ATG3, LEP, STOX2, ARHGEF15, MACROD1, TIGIT, ALX4, NARS2, CACNA1A, TPSD1, ZBTB40, KIF12, PER3, APOB, FOXD4L5, MOS, DPPA5, KLHL26, VPREB1, CRIM1, ARMC2, MAN2B1, AQP7B, IGFBP2, REX1BD, SLC44A2, CRTC1, C3, GCSAML, GRM8, KCNJ18, RBM24, NDUFS6, PDE10A, VAPA, PGM5, SLC4A10, NCR2, TAFA3, IFNL4, CD177, QPRT, COL13A1, TBX1, HSF4, PTGR3, NMU, TRIM49C, SIRAL2, PWWP2A, IGDCC4, LAMB3, CRIPTO, C10orf67, OSBPL11, POMC, GABRB3, ZNF536, RBFOX3, PPFIA3, SPMAP2, GNG13, MATN4, RETREG2, C9orf152, ERICH1, TFCP2L1, GC, NCS1, EXOSC2, ULBP1, ENO1, GCK, RASGEF1A, ACTN1, RWDD1, GIP, NHP2, TBX20, LSP1, PTTG1IP, RASGEF1C, ZNF696, SYT2, C10orf90, RFPL2, SELENOP, TDRP, CCDC177, ZNF423, MYT1L, MEAK7, EIF5, CCDC158, POM121L2, RCC2, MEIS1, STMN3, PLCXD3, NSD1, DMRT2, CBLN2, SLC12A4, CASZ1, LRCOL1, MSI1, CTNNA2, ADAMTSL2, GTF2A1L, LTBP4, PAFAH1B1, TMEM163, CYP1B1, MLNR, SLC35D3, PGGHG, KCNF1, RANBP6, CROCC, TSNARE1, BARHL2, PCDHB11, RARG, COA6, PKNOX2, PPP1R3G, CSF3R, KCNN3, DMBX1, OLIG3, ZNF678, GLTPD2, CRYL1, FGF3, EPB41L4B, GPR45, RADIL, APOA5, CCNP, CDHR3, WNT7A, WDR41, HOXC4, NTF3, IRS2, SHISA3, ENPP6, PRDM8, TEAD3, PDIK1L, PFN3, EHMT1, EXT1, FBXO17, KIAA0040, NLRP12, CWH43, ZNF716, WWOX, CNTN5, DYNC1I1, ZWINT, GRIK4, SLC16A12, GABRA5, ALPG, MYO18B, PRSS16, NFATC1, RBPJL, OR4C46, NTRK1, ALPP, TRIM74, TLX2, SCCPDH, NPAS1, TTYH3, OTOG, CACNG4, DLX4, SLC25A19, CACNA2D3, PLEKHB2, SYT5, HCN1, ATP8B3, GRIN1, PRSS22, S100A13, DMTN, CLVS1, SEC61B, KIRREL1, GADD45A, HNF1A, NFIX, ADGRG7, TMEM278, PLS1, USP42, C10orf53, DIO3, ZNF718, ETV1, MESP1, KRT81, COBL, LHX8, USP35, POU4F2, PICALM, CREB3L1, TEX101, TSSK6, LRRC4B, TBX4, GFPT2, PDE4A, MED16, STK31, DBX1, CERS4, TEKT4, ADAM30, DUSP4, SIM1, ACBD6, CNTNAP1, POTEB3, BZW2, PRDM16, RGS20, EBF4, SPACA1
Column: 13293_2025_712_MOESM2_ESM.xlsx-12_NewbornBlood_ASDfemASDmale-ENSEMBL

Genes (382): CPXM1, C10orf90, CLVS1, ALLC, TRPM2, C3, PMS2, ETV1, BRF1, CCDC177, OLIG3, PFN3, NDUFS6, VPREB1, FGFR2, OTOG, DPPA5, MYT1L, PPP1R3G, ABCA7, H3C6, KCNN3, COA6, MYO18B, POTEB3, KCNF1, C2orf81, EIF5, GTF2A1L, RPLP1, HCN1, PRSS16, TTYH3, QPRT, WDR41, GABRA5, IFNL4, CREB3L1, EPB41L4B, ASPNAT, RASGRF2, PGM5, ANKRD9, PER3, TUBA3E, KLHL26, MED16, GABRB3, NFATC2, COBL, SOD3, APOB, CREBZF, KCNJ18, ADAM30, WNT10A, GCK, UTP11, STK31, CDK11A, SLC36A3, CYP1A1, LRCOL1, LRAT, SMAD3, CAMK2N1, POM121L2, VSTM2L, NCS1, RWDD1, PLAC8, POTEA, SLC12A4, CPXM2, CYP1B1, PNMA8B, CNTNAP2, CCNP, SPESP1, CRIM1, CCDC158, ALX4, NLGN2, TEX261, MANBA, ARMC2, PLCXD3, GALNT9, CACNA1A, ZNF423, GRIK4, TAS1R2, NTF3, CCDC57, ACBD6, PGGHG, FGF12, CACNA2D3, ANKRD33B, OR4C46, ZNF678, DIS3L2, ZPBP2, RCC2, RADIL, SHISA3, KIF12, CACNG2, TSSK6, C10orf53, ALPP, DMBX1, DDX10, ITK, HYDIN, RANBP6, RASGEF1C, PAFAH1B1, TEX101, ATOH8, EEF1A1, SYT2, MEIS1, SIM1, GLTPD2, PTTG1IP, NFIX, CASZ1, GGT7, TLX2, TPSD1, SLC16A12, VAPA, HAPLN4, ZSWIM9, ZBTB40, GADD45A, C10orf67, ACTN1, WNT7A, CRIPTO, NUP58, SLC35D3, SPSB1, NLRP12, DIO3, ISM1, CFAP126, H1-0, MEAK7, TEKT4, PGBD5, LHX8, PCDHB11, BNIP3, TMEM163, ZNF727, DLX4, MIS18BP1, PLS1, HNF1A, CLCN3, ZNF696, USP42, MACROD1, SLC9C1, ATG3, TRIM74, SLC6A18, ZWINT, LEP, GIP, FBXO17, LSP1, ZNF716, RGS20, RASGEF1A, ZNF536, IRX1, SCCPDH, TFCP2L1, MTCL3, ROCK1, ST18, SP4, LRRC4B, KRT81, LOC105379278, CIDEA, NFATC1, CXCL12, TIFAB, TEX29, CNTN5, ULBP1, DMTN, GLRX3, RGPD2, MOS, ADAMTS2, PDE4A, TRIM49C, CD40, ZNRF4, LMX1B, TEAD3, DMRT2, PRSS22, DAB2IP, CDHR3, GRIN1, GRM8, RBFOX3, GFPT2, FOXD4L5, SLC44A2, SLFN5, SLC39A4, AHRR, RBM24, SEC61B, STOX2, SAMD11, ZCCHC2, MLNR, NHP2, FGF3, FAM163A, SYT5, MPV17L, SLC25A19, MAN2B1, LTBP4, DYNC1I1, EFNA1, SIRAL2, RBPJL, PCDHB10, PIP4K2A, NARS2, AGPS, ZDBF2, SPMAP2, ZBTB38, CLN6, NSD1, BZW2, ATP6V0A1, PRRX2, LRRTM4, OLIG2, ST8SIA2, KIAA0040, TBX1, PRDM16, DAGLB, UXS1, GPX6, VAV3, TDRP, PTGR3, HOXC4, FMN1, NRXN2, TSNARE1, C4orf50, EXT1, SMIM35, CD177, BTNL9, NCR2, REM1, RARG, RETN, DPEP1, EXOSC2, REX1BD, HUNK, MESP1, SLC4A10, TFEB, DND1, CWH43, PLAT, ZNF718, TAFA3, PKNOX2, ADAMTSL2, HSF4, MSI1, CNTNAP1, NMU, USP35, APOA5, C1GALT1C1L, PRSS36, NKX6-1, CTNNA2, RIPPLY3, TIGIT, JAG2, GC, OPCML, DUSP4, PWWP2A, IGFBP2, CACNG4, LAMB3, PICALM, FOXQ1, S100A13, A1BG, GNG13, ADAR, ADGRG7, OBP2B, TBX20, SPDYE3, ERICH1, POMC, CRTC1, ARHGEF28, TMEM278, GCSAML, PDGFA, CERS4, PRDM1, ENO1, PDIK1L, COL13A1, TMEM255B, ALG10, POTEB2, WWOX, RFPL2, ABCC1, C8orf33, ENPP6, C9orf152, OR1F1, LOC102724207, CDX1, PLEKHB2, POU4F2, CBLN2, CSF3R, RFX2, DBX1, NPAS1, KIRREL1, PRDM8, MATN4, SELENOP, SHANK1, IRS2, BARHL2, PDE10A, CROCC, ARHGEF15, OSBPL11, CRYL1, SPACA1, OLFM1, LHX9, LARGE2, TBX4, HLX, ALOX12B, ATP8B3, TWIST1, IGDCC4, RETREG2, ALPG, GLI4, PPFIA3, FAM53A, CCDC152, NTRK1, STMN3, EHMT1, GPR45, EBF4
Column: 13293_2025_712_MOESM2_ESM.xlsx-12_NewbornBlood_ASDfemASDmale-geneSymbol

Genes (62): TRIM48, DEFB115, ZNF716, NME4, TTC7B, OTOF, PIAS1, SRCAP, CCT8L2, CFAP161, CSNK2A2IP, CBLN2, ZBTB16, LRRC24, HOPX, POU1F1, RNF180, SRGAP2, KDR, FGF7, ERO1A, RALGAPA2, GRIK1, BSPH1, HLF, PPP1R2, SYN3, TMEM232, GHITM, CTNNA3, CSMD1, CFAP126, PRRT3, LSM7, SHISA2, BASP1, CNTNAP1, ALG10, HCN1, PGAP1, FBRSL1, PPP1R3C, TF, MALRD1, SPATA31A5, RNF24, SPRY2, SV2B, RTN4, ZNF595, POTEB3, KLHL32, EMB, CHD1, MMP23B, CAVIN4, SPATC1L, NPIPB4, POU6F2, MTUS2, SGCZ, ABCB11
Column: 13293_2025_712_MOESM2_ESM.xlsx-15_CordBlood_SexComb_DMRs-ENSEMBL; 13293_2025_712_MOESM2_ESM.xlsx-15_CordBlood_SexComb_DMRs-geneSymbol

Genes (290): MTIF3, FBXO17, JPH2, C1orf162, HDX, MIPOL1, CHCT1, SPMIP8, USP51, NPNT, ZNF181, GFRA1, CLEC16A, PRMT8, P2RX3, MAP3K21, TRIM51, CPAMD8, RNF150, SEC61G, DYNLRB1, PSTPIP1, CYBRD1, CADPS, ANP32B, HPCAL1, GRHL1, TNFRSF1B, CD40LG, LDLRAD4, RNF213, HOPX, TAF1, PCDHGA2, LONRF2, LANCL2, STARD8, FAM131A, GNG7, RGS3, HECA, ARHGAP18, P3H2, FRMPD4, MTNR1B, TSPYL5, TMEM43, RPL13, VPS13D, CELSR2, GRIN2D, EBF4, SLCO1B3, VAPA, ASPNAT, CELF4, PWWP3A, C7orf25, VWC2, NLRC5, RPS6KA2, ECHDC1, ODAD1, SLC35F3, BIVM-ERCC5, PARP4, TMEM108, APC2, LRRTM4, TFF1, TBL1X, FMNL2, CTNND1, CTNND2, POMGNT2, CORO1B, ARHGAP8, OXGR1, SYN3, SHLD1, KLHDC4, CD70, ASTN2, FUCA1, NTNG1, LRIF1, PTGS1, SLC25A14, HCN1, SCOC, LSM7, PTF1A, CACNA1F, FARP1, SLITRK4, PIGA, OR51I1, ANKRD33B, TSPAN5, GSE1, HSD17B3, SYNE1, LHX6, TMEM47, ENTPD6, ARSG, ACAP2, ADGRL2, TCERG1L, SLC39A12, CHST6, MAST1, GRID2, TOR4A, FGF16, CDYL2, LRFN2, PRKCA, JAKMIP1, DTNBP1, SFT2D3, MERTK, CASK, NR2E3, LHPP, SOX10, ANGPT2, MTSS1, ARID3A, SAMD11, EDN1, CRTC1, POTEA, DAGLB, CSMD3, INCENP, BRD1, GIMAP1-GIMAP5, NFIB, GRIK1, SAE1, UST, CLEC4M, SNX5, PIWIL1, PHYHIP, CACNA1A, BCL2, PRKCE, MOCOS, FOXB1, GBX1, GATB, SLC24A3, ANKS1B, COL4A1, RPS16, AACS, ZNF804B, MSI2, CTSO, SPATA13, OPCML, CFAP126, REDIC1, ST18, PIGQ, TSPAN9, TMPRSS9, RAPGEF5, FOXP1, BCOR, MPZL1, TMEM40, PCSK1N, FRMPD3, KCNIP4, PMEPA1, DMD, C16orf86, CDH12, ITGA7, TOGARAM2, MAOA, RRAS, IPO5, FBLN7, ST6GALNAC4, FAM9A, CD3E, IRX2, LHX3, IFNL4, RALB, RLIM, A1BG, FGF3, ATP11A, ST6GAL1, PAX5, EPCAM, SMAD7, ELOVL3, CCDC177, NFIX, MIS18BP1, ATP10A, PTDSS2, OTOF, MAP3K9, DYNC1I1, INTS8, KCTD16, PMFBP1, TGFB1I1, SPANXN1, GAS7, VMA22, PRRT3, ARF3, CLDN25, RD3, TTC22, PROZ, CPED1, MAN2A2, GDF7, NUP42, SORCS1, CDH3, POU3F4, HDAC8, SLC38A11, CLPTM1L, HMCN1, KCNJ18, GRB10, TRMT10A, SLC2A5, CDT1, LRFN1, AKAP9, SPTBN4, NEXMIF, RIN3, TTC27, MATN4, KLF8, CSGALNACT2, SAMD7, NRXN2, LTBP4, ZC3H18, RPL36A-HNRNPH2, CEMIP2, DNAJC10, PCNT, JAK2, CHL1, SLC44A5, GMPR, PRSS22, GPR135, PPP1R2, THEMIS2, ANKRD33, MAP2K5, ITGA6, GALNT9, RAB33A, CETP, PCDHGB3, RXRA, LGALS13, ELK1, MAGT1, PRKG1, LOC124906010, ANKLE2, PCDH15, NUP214, NR0B1, STK32B, SASH3, CCDC6, ZNF780A, PCDHGA1, WAPL, SHISA6, PRKAR1B
Column: 13293_2025_712_MOESM2_ESM.xlsx-16_CordBlood_Female_DMRs-ENSEMBL

Genes (292): CRTC1, CASK, CEMIP2, CPED1, MAST1, KCTD16, BCL2, TSPYL5, LANCL2, ARHGAP18, RAPGEF5, SHLD1, SPMIP8, CACNA1F, CADPS, TMEM40, SLITRK4, MAP2K5, RRAS, CCDC6, POMGNT2, NLRC5, IRX2, HCN1, TFF1, MIS18BP1, JAKMIP1, ENTPD6, ODAD1, AKAP9, NTNG1, POTEA, PRKCA, OPCML, SPTBN4, PAX5, TTC22, ANKRD33, PIGA, DMD, C1orf162, ANKLE2, RLIM, DYNC1I1, RAB33A, FARP1, PCNT, RIN3, WAPL, STARD8, TGFB1I1, GIMAP1-GIMAP5, VPS13D, MAP3K21, JAK2, NPNT, RNF150, ELOVL3, CSMD3, TMEM47, MAP3K9, NUP214, TRMT10A, GALNT9, RPS6KA2, OXGR1, TMEM108, NUP42, UST, HPCAL1, PHYHIP, ITGA6, JPH2, ARHGAP8, SYN3, SNX5, SFT2D3, ANGPT2, CDH12, FOXP1, ANP32B, RNF213, PCDH15, LHX3, LRRTM4, TRIM51, A1BG, SMAD7, SCOC, GFRA1, PIWIL1, CDH3, SAMD11, CLDN25, GRHL1, CYBRD1, SASH3, TAF1, ZNF181, VAPA, GRIK1, PIGQ, RPL36A-HNRNPH2, FAM131A, PROZ, INCENP, ANKRD33B, IFNL4, LTBP4, MTNR1B, HMCN1, CD40LG, KCNIP4, HSD17B3, FBXO17, PCDHGA2, GPR135, P3H2, FAM9A, CELSR2, CLEC4M, HOPX, GBX1, PWWP3A, ZNF804B, COL4A1, GRB10, GDF7, GATB, LRFN1, CORO1B, LONRF2, HDX, GNG7, CCDC177, BCOR, C7orf25, KLHDC4, SPANXN1, LOC105379278, GALNT13, CDYL2, ASTN2, TBL1X, CSGALNACT2, ZNF664-RFLNA, MSI2, MAGT1, LSM7, CHST6, SLC25A14, ST18, LHPP, SLC35F3, ELK1, ATP11A, ARF3, CD3E, RALB, MAOA, PTGS1, BIVM-ERCC5, VWC2, PRKCE, MERTK, EBF4, CTNND1, HDAC8, FOXB1, MPZL1, ST6GALNAC4, CHCT1, ASPNAT, ZNF780A, FRMPD3, CTSO, GAS7, SLC44A5, PRKAR1B, SAE1, SLCO1B3, NR2E3, DTNBP1, ATP10A, SLC38A11, RD3, PCSK1N, CACNA1A, SLC2A5, CPAMD8, FRMPD4, TNFRSF1B, SLC24A3, LGALS13, ARSG, TCERG1L, PRKG1, CETP, SORCS1, ST6GAL1, DAGLB, RPL13, AACS, SLC39A12, VMA22, OR51I1, PTF1A, C16orf86, TTC27, CELF4, INTS8, FBLN7, NR0B1, OTOF, PCDHGA1, SAMD7, GRIN2D, PRSS22, NFIX, CD70, CFAP126, LRFN2, PMEPA1, MOCOS, TMPRSS9, TOR4A, STK32B, IPO5, POU3F4, LDLRAD4, ACAP2, ZC3H18, TMEM43, NFIB, ADGRL2, SOX10, PCDHGB3, DNAJC10, THEMIS2, RGS3, ARID3A, ITGA7, SYNE1, CDT1, SHISA6, P2RX3, MTSS1, USP51, SPATA13, PSTPIP1, FUCA1, KLF8, ANKS1B, MTIF3, EPCAM, MATN4, CTNND2, TSPAN9, PPP1R2, NRXN2, PARP4, TOGARAM2, PRMT8, GSE1, PMFBP1, ECHDC1, MIPOL1, CLPTM1L, REDIC1, SEC61G, EDN1, FMNL2, PRRT3, LHX6, MAN2A2, GMPR, APC2, HECA, PTDSS2, GRID2, FGF3, TSPAN5, FGF16, RPS16, RXRA, CHL1, NEXMIF, KCNJ18, DYNLRB1, BRD1, LRIF1, CLEC16A
Column: 13293_2025_712_MOESM2_ESM.xlsx-16_CordBlood_Female_DMRs-geneSymbol

Genes (138): LRRC69, ASIC2, MTUS2, TCEANC, HSPA12B, MCTP1, RSRC2, GAREM1, BCR, DLG2, MGST2, LUZP2, NBPF26, OR3A3, SRGAP2, IGSF1, MSMB, KIAA0513, PKP3, PTEN, SIPA1L1, FUNDC1, ODF1, KIF21B, CBLN2, LYPD6B, SEC22A, TECRL, EYS, CNTNAP1, AASS, EMB, LNPK, P2RY2, ASTN2, PXDN, RBFOX1, TRHDE, NUBPL, SEC14L1, TNS1, TBL1Y, L3MBTL4, DAAM1, KDM6A, CSGALNACT1, PTPRD, OR3A2, TTC7B, CFAP161, NPAS3, KIFBP, ZNF124, TRAM1L1, HUWE1, FAM47B, SPANXD, POU1F1, FGD3, SYN3, CD1D, SPATA31A5, TBX22, CPXM2, CT83, AUTS2, CMYA5, B3GALT1, ZNF804B, CIDEB, SLC38A9, MBNL1, NRG3, ADARB2, TNFRSF10A, TPD52, ZBTB16, TOM1L1, LRIF1, AFF2, TFPI, SVOP, RALGAPA2, SV2B, INPP4B, FOXB1, TP53TG3, PCDH19, IFT140, LRRC24, ANKH, FRY, PDGFD, MEF2C, NFIB, P2RY4, GOLGA6L2, KLC1, MYT1L, POTEA, HCN1, SLC9A7, CNTNAP3, FBRSL1, ZMAT4, ANKRD30BL, SPPL3, TSPAN7, DMRTA1, RGS1, LRRTM4, GOLGA8T, CASK, CD40LG, MUC19, CHST15, FSTL5, PDZD8, BCL11B, PMAIP1, UTY, CADM2, CUX1, MALRD1, SGIP1, RUBCNL, ITGAE, DNHD1, SRPRB, PIK3R1, PRCP, HLF, POU6F2, NME4, ALG10B, QSER1, PDE4DIP, CTNNA3
Column: 13293_2025_712_MOESM2_ESM.xlsx-17_CordBlood_Male_DMRs-ENSEMBL; 13293_2025_712_MOESM2_ESM.xlsx-17_CordBlood_Male_DMRs-geneSymbol

Genes (237): SLC17A5, ERICH1, H1-0, CD28, RUNX1T1, ZCCHC7, GMPR, BICD1, ARHGAP15, CERS6, ANKRD30BL, RIPK4, ABCB5, EBF2, TNFRSF19, LRFN5, SLC44A5, ELMOD1, ADGRD1, PRKCA, USF3, ZNF354B, EOMES, SPTBN5, SLFN11, ZNF98, POF1B, CTTNBP2, NMRK2, ECHDC3, MACF1, GLRA3, TRPS1, AGRN, SBSPON, ANO3, RAB11FIP5, DENR, ATXN7, CTSB, FARP1, DOK6, PSD3, DMRT3, CELF2, CTNNA2, SGCG, SRF, MDGA2, TRIM54, FOXP2, DACH2, TTLL8, SPOCK3, TAFA2, OAS1, DHFR2, PIN4, TTC34, SLC39A11, THSD7B, DMD, EN2, ROBO2, LRP1B, NFIB, DCAF4, GPT2, ACACA, SMOX, NAF1, PRKN, ABR, CDKN1C, EMB, PDE4B, NDST4, RGS6, CWF19L1, PFKP, PLEKHA6, ZEB2, LMTK1, ST6GAL2, SH3KBP1, TNS3, CACHD1, CAMK1D, ZNF658, GRIK4, PPP1R3A, SEMA6D, GP9, RAP2B, MSRB3, CR1L, HTR1E, TCP11X2, PKP3, ASPG, IL15, ZNF804A, TCERG1L, SYNDIG1, OR52B4, QDPR, TAC1, LDLRAD4, PKIB, ST8SIA2, ADAMTS17, ECPAS, PTPRS, MYT1L, GDPD4, CTAG2, TPGS1, DNAJB6, TSKS, PHF8, ERMAP, MZT1, OTC, TM4SF20, GNAZ, ABHD12B, KIAA1217, PLCB1, COMMD6, LRRTM4, DAB1, CCDC185, AQR, SNX30, AKR7L, C8orf34, FGD5, PDGFD, CCDC80, SSR1, KAZN, ITGA8, KCNH8, SIX1, SBNO2, ALKBH3, ZNF831, RBFOX1, PTPRZ1, ARHGEF10L, MSANTD4, LOC102723971, ADCY2, CACNA1E, BMPR1B, ARK2N, GINM1, PRDM11, TSPAN18, ZNF235, SLCO4C1, EYS, CCDC158, DGKG, CNBD1, MAP7D1, NEGR1, TNFRSF11A, APTX, HECW1, RIMS3, ALKAL2, UFC1, SYT14, CYRIB, VWF, HCN1, CDH6, TMEM132C, GATA3, SASH1, ZNF716, GRM8, CTNNA3, TMEM132B, HS3ST4, SYT10, TEX2, LARGE1, PTPRD, COL5A1, OR51B5, FOXD4L5, CYP27A1, ENPP6, NLGN4X, KLHL4, JPH3, MCUR1, CCBE1, FNDC11, PLAA, MXRA8, TNRC6B, PCLO, CHPT1, EPHA6, ASB5, ADGRG2, FMN2, CDH2, CDH20, VAX2, ARHGEF19, TMC1, SHF, RGS7, ALCAM, NELL1, SH3TC1, FSTL5, ZPLD1, PRR20E, ADGRB1, GRIN2A, PARD3, TMX3, RASSF9, TLN2, KCNAB2, SCUBE1, LMF1, PABPC5, SGCD, AGAP1, COL9A3, PIK3C3
Column: 13293_2025_712_MOESM2_ESM.xlsx-18_Placenta_SexComb_DMRs-ENSEMBL

Genes (239): TTC34, BMPR1B, SMOX, SBSPON, TM4SF20, ITGA8, COMMD6, CERS6, PTPRS, DMRT3, TCERG1L, MSANTD4, CNBD1, LMF1, TMC1, NAF1, PPP1R3A, ZNF235, SLC39A11, PIK3C3, DOK6, TAC1, GRM8, ALKAL2, SPTBN5, CCDC185, PRKN, ADCY2, FARP1, ARHGEF19, LOC102723971, NEGR1, RUNX1T1, FNDC11, CAMK1D, TNRC6B, CTTNBP2, TRPS1, PKIB, LARGE1, DENR, GMPR, TMEM132B, MAP7D1, ZCCHC7, SYNDIG1, IL15, GRIK4, CHPT1, CDH6, ALKBH3, TNS3, COL9A3, SLC17A5, KCNH8, ARHGEF10L, PLCB1, CCDC80, HCN1, FGD5, OR51B5, SLC44A5, ZNF354B, CTNNA3, CELF2, OAS1, TRIM54, ZEB2, HS3ST4, TPGS1, TTLL8, TSKS, GATA3, VWF, ANKRD30BL, OTC, PLEKHA6, AQR, SYT14, AGAP1, SGCG, FSTL5, PKP3, CWF19L1, ZNF658, SNX30, DMD, PRKCA, UFC1, DCAF4, TMX3, PSD3, NLGN4X, TNFRSF19, HTR1E, ELMOD1, GP9, PLAA, APTX, GPT2, GDPD4, EBF2, DNAJB6, JPH3, LRP1B, MSRB3, EPHA6, SH3TC1, ALCAM, EN2, CTSB, THSD7B, GNAZ, MYT1L, AGRN, QDPR, PRDM11, SHF, ZNF716, MACF1, TMEM132C, MZT1, USF3, CACNA1E, GINM1, C8orf34, CD28, SSR1, PTPRZ1, DGKG, SBNO2, TEX2, ADGRD1, ENPP6, PDE4B, ARHGAP15, CTNNA2, NDST4, NMRK2, ERICH1, SASH1, ROBO2, AKR7L, RGS7, ATXN7, PABPC5, SGCD, ADAMTS17, LRFN5, ADGRG2, MXRA8, CDH20, PARD3, ADGRB1, OR52B4, SCUBE1, H1-0, CDH2, TCP11X2, KAZN, PDGFD, EYS, LOC105378947, SIX1, LRRTM4, ZPLD1, CACHD1, LOC112268044, FOXD4L5, COL5A1, LMTK1, CYRIB, MCUR1, PIN4, ANO3, TAFA2, SRF, SPOCK3, PFKP, CCDC158, SYT10, PTPRD, CCBE1, ABR, ASB5, PCLO, RAP2B, VAX2, DAB1, SH3KBP1, ZNF98, NELL1, CR1L, KLHL4, EMB, KCNAB2, CDKN1C, PRR20E, ERMAP, ST8SIA2, BICD1, FOXP2, LDLRAD4, PHF8, KIAA1217, ECHDC3, ST6GAL2, NFIB, ZNF804A, FMN2, DACH2, RBFOX1, SEMA6D, RIMS3, ZNF831, RIPK4, TSPAN18, HECW1, RAB11FIP5, TLN2, RASSF9, CYP27A1, ACACA, RGS6, ASPG, SLCO4C1, EOMES, SLFN11, ECPAS, GRIN2A, CTAG2, DHFR2, ABCB5, TNFRSF11A, ABHD12B, GLRA3, ARK2N, MDGA2, POF1B
Column: 13293_2025_712_MOESM2_ESM.xlsx-18_Placenta_SexComb_DMRs-geneSymbol

Paper: PMC12042393 (part 1 of 3)
